Paper: PMC4218725
Gene lists read by software from the paper's tables and supplementary files (Rummagene). Names were converted to human gene symbols, whatever the organism studied; row order is not kept.

Column: pone.0111408.s004.doc-0-Primer_Name
Caption: SD of representative triplicates. The primers (Eurofins scientific, Bangalore, India) used were listed in **Table S3**  List of Real-time Primers for Rat Intestinal tissue. (DOC)  Click here for additional data file
Genes (5): GAPDH BMP2 CDX2 MUC2 MUC5AC
